Gene lists read by software from the paper's tables and supplementary files (Rummagene). Names were converted to human gene symbols, whatever the organism studied; row order is not kept.

Genes (12): MT-CO1, CLPP, GAPDH, SDHA, COX4I1, HSPD1, LONP1, CLPX, TOMM20, NDUFB8, MT-CO2, SDHB
Column: gkad1197_supplemental_file.pdf-12-TRMU

Paper: PMC10853782
